Paper: PMC8703930
Source: Rummagene, which extracts columns of genes from supplementary tables. Genes are given as human symbols even where the study used another organism, and not in the table's order.

Column: pediatrrep-13-00077.nxml--Gene
Caption: 1. Additionally, 13 other SNPs were also found to be associated with the OFC (**Table 1**)  List of SNPs that showed a significant association with an orofacial cleft in GWASMIR924HGZNF503NoncodingSLC35F3ENTPD1SUB1PIP4K2AEHBP1BRCA1
Genes (7): BRCA1, EHBP1, ENTPD1, PIP4K2A, SLC35F3, SUB1, ZNF503
